Paper: PMC8655984
Gene lists read by software from the paper's tables and supplementary files (Rummagene). Names were converted to human gene symbols, whatever the organism studied; row order is not kept.

Column: fgene-12-792754.nxml--Gene_symbol
Caption: the contribution of some inferred genes on lymphoma, and these genes are listed in **Table 1**  Some important inferred lymphoma-associated genesRAC3TECIRAK2IRAK4PRKCEIRAK3SMAD3BLKTXKPRKCQ
Genes (10): TEC, IRAK2, RAC3, BLK, IRAK3, PRKCE, IRAK4, TXK, PRKCQ, SMAD3

Column: Table1.XLSX-Sheet1-ATM
Caption: Click here for additional data file
Genes (1432): YY1, CEL, TP53, CD22, ITGAX, BECN1, CASP8, H4C15, SLC19A1, TNFRSF17, TBPL1, MUL1, HPR, RRAS2, FCER2, CSNK2A2, SNCA, TKTL1, DDX6, S100A4, CDK6, ATF7, CD19, CXCR6, CTCFL, TIGAR, HS3ST2, HLA-B, MYH14, ERCC5, VIM, CPOX, SLC7A7, TLE2, GFI1, ZMYM2, WRAP53, CSF3R, CD274, LRP12, SLC16A4, H4C12, PRDM15, FAU, ADGRG7, CCL4, HCCS, SPTA1, LGALS7, RTN4, STAB1, TIRAP, PTK2B, NDUFAB1, CCND2, PCSK1, PDGFRA, ITK, KMT2A, POMC, AKT1, TCF3, CIITA, CNTN2, XPA, CLTC, TRIM21, BMF, ID4, FIP1L1, IDH1, MUC1, ESR2, GPI, CCR7, IGH, MAD2L1, PAEP, ASPG, SOX11, PHB2, PTEN, PPP1R3A, PON1, CMTM1, CACUL1, GPR42, APOE, GPC5, SUMO2, TLR3, PDCD1, JAK1, MTX1, CCDC34, NOCT, BCL11B, MMP3, SIRT1, MYCBP, OPRM1, RAD54B, PLG, PTHLH, ARR3, CAMKMT, ACVRL1, TCL1B, TSPAN33, SMCHD1, STAT4, COMMD3-BMI1, ANPEP, CORO1A, SPRY2, ELF3, NCF1, TNFSF13, HFE, RPSA, NPC1, SUB1, BCR, DPYD, STAT3, IFNA13, STAT5A, SOCS1, AMT, SLC35A2, LIMD1, RAG2, KCNRG, FH, TRB, CCN4, ITGA4, CCDC51, COMT, SET, TPPP2, AXL, GAPDH, BAD, ELANE, SLAMF6, THBS1, TRAF1, PCNA, CFTR, SCYL1, ALPP, JUN, CCL19, TNFSF12, SLC35B2, NXT1, OPCML, MDM2, DNASE1L3, SPATA2, ZEB1, EML4, NR1I3, MKI67, ID3, TOP2A, F8, HMBS, BCL10, TWIST1, HLA-G, NOS1, ICAM1, HRK, XRCC6, KLRC4-KLRK1, EIF4E, NOTCH2, GH1, DPYSL3, AHSA1, CCR2, DPP9, CCNT1, CDC42BPB, FLI1, E2F8, SMYD2, LGALS1, APOBEC3G, NOS2, HSPB8, GRAP2, EIF3K, CSF2, SPART, RNASE7, IGF2BP1, HIF1A, PAX3, LGALS7B, CSF3, IL9R, CXCL16, MEN1, TRPV6, DOCK8, CXCL12, PRKCD, H4C4, CRP, ETS1, STMN1, FCRL5, KRIT1, DDIT3, BCL2L1, OPN1LW, H2AX, RUNX2, KLHDC8B, TNFRSF10C, RIOX2, FOXP3, H4C11, LAMTOR2, SLC23A1, SLC7A5, STK38, IRF3, ADAM19, TLE4, MLLT10, JAK3, HSPA2, NELL1, FOS, PSMB6, TYK2, ALKBH1, TK1, CDC42, ACE, RELB, RNASE3, ISG20, IRF1, HLA-DQB1, COL11A2, PTGDS, SSX2, KIR2DS1, MAPK1, CD8A, DLC1, LOC102724971, FKBP1A, UCP1, NCR1, PGPEP1, IL34, CFL1, TWF1, PSMD2, XRCC1, NSF, SIRT7, DLL1, MLKL, BCL2A1, TLR7, NANOG, MYCN, ANP32B, KRT222, BCOR, PAX8, APAF1, BLM, HSH2D, TRIM65, NQO1, LOC105379528, CES2, ESR1, HDAC7, IL12RB1, WT1, CD79B, HLA-C, MTHFR, CCR5, AURKA, DLEC1, ANXA5, BGN, GEMIN4, DLX5, ICOS, ERBB4, CD2AP, UBR5, SMARCA4, EIF1AX, MTG1, ODF1, CLEC10A, SLPI, FCGR3A, NFKB2, VIP, HSPA1B, PPIG, IRF8, MNDA, PDLIM7, NR0B2, BCL2, FCRL4, PTN, CARD11, RAD51, CD79A, WIPF1, ITM2B, DHX32, GRM3, CDKN2B, C1orf56, LAPTM5, TRRAP, NOTCH3, IL2RA, CD46, PCBP4, S1PR1, TGFBR1, NRP1, TSG101, CETP, TIMP1, SERPINC1, HACE1, FLT4, PSMB9, BRD2, BCL6, SND1, LGALS3, RAG1, SUZ12, ERBB2, ELF4, PRMT5, DES, LAIR1, FLT3, ADA, RASGRF1, RHOA, HEXA, RHOF, C10orf90, CD99, BCAR1, NRSN1, UBE2K, CDKN1C, CDCA7, CTLA4, DNMT1, TRPV2, NAT1, LIG4, TMEM97, XRCC4, CHD7, PLCG2, MAP2K7, EIF4A2, CD55, CD47, CDK1, ERCC2, FOXO4, SLC43A1, BRCA1, SPN, TINF2, USO1, SOCS3, SETD3, RAB7B, AQP3, CRTC2, CCAR1, NPR2, GCSAM, TNFSF8, VTCN1, UCK2, SERPING1, EPAS1, SLC16A1, EIF6, CMA1, CASP7, HYAL2, PARP1, ZFP91, SLC27A5, AR, IL18, CD68, IL15, TGFA, USE1, IL4, EGFR, AKT2, ZNF608, TNFRSF18, APEX1, VEGFC, CARTPT, LCK, CCL17, HLA-DQA1, PRDX1, DAPK1, TLX2, MT-CO2, TPX2, PRF1, NXF1, CD3E, RCAN1, FCGR2C, RIT1, CFLAR, PTK7, FASLG, CD44, HBZ, LMNA, IL33R, UHRF1, PRKAR1A, PIGK, TMEM176A, HSP90B1, EPM2A, MAPK14, IRF7, STXBP2, KLRD1, IGF1, COPS5, PAK1, SETX, ELL3, HSPA1A, NRAS, FLNB, ODC1, MET, RCOR1, NFATC1, CDK2AP2, KLF2, PCM1, IL17A, AIP, ALPI, HPRT1, RBM38, MCTS1, ADRA2B, PDE4B, TP73, HK2, RECQL4, CASP3, BRD4, MYCL, SMAD2, PIK3CA, PTK2, HMGB1, PLK1, NR4A1, NAT2, RHOH, PMS2, APC, MRC1, SENP1, CXCL11, CD3G, HNRNPK, NR2C2, HAVCR2, UTP3, CD14, ATN1, RHEB, WRN, SKP2, PDGFRB, TBC1D9, MAFB, GSTK1, PFDN5, CAPN1, ZBTB17, F11R, IL1A, HDAC4, ALK, RBM45, IGF2BP2, FCGRT, ACSBG1, KRT20, RAB7A, MAGT1, SLC7A6, GLB1, CD40, KCNA3, PTGES, EPHA4, CYP17A1, RB1, CTRC, NCAM1, IL25, KLRK1, RBP1, MPO, TYRO3, PAK2, RNF2, MAOA, ZNF32, ATRAID, CDH13, TP53INP2, SRI, NAMPT, ADAM28, MMP7, ASRGL1, RTEL1, TAL1, VEGFD, LEF1, OGG1, CLEC4C, AHRR, COX8A, ANXA8, IL23A, NFKBIA, FES, MUC16, BUB1B, JAK2, CDKN2A, RIPK4, CDK2, PRKCB, PLXNA2, CYP2E1, RPS27A, CD5, CREBZF, AHI1, VCAM1, ISCU, IKZF2, JUND, APOBEC3B, SOD2, NAPRT, WNT5A, NFKB1, SSTR4, F9, HPSE, DYNLL1, PTGDR, CDH1, CARD16, RAC1, TNFRSF10A, CXCL8, JUNB, MOS, ATF7IP, SSB, PLD2, PPP1R15A, ENOSF1, PATZ1, CXCL10, FGF2, SST, H4C6, NLRP2, CBX7, EP300, NOP10, NUTM1, RASSF1, FCGR2B, CASP5, PMEL, KDR, ARID1A, F3, HPGDS, IDH2, AIRE, SEC14L2, PLEKHA2, TRG, SGCE, GBA1, DERL3, TIMP2, CD70, CX3CL1, UBE2B, IL10RA, CD37, TP63, CREBBP, AKIRIN2, ANXA2, RBM14, ALLC, DNTT, GH2, METTL13, HCST, TNFSF11, ACTB, P3H3, NOMO1, GADD45A, BRCA2, PTPRO, PRAME, HSPA4, CALCA, RAPH1, C1QBP, TIA1, CRYZ, RUMY2, ATR, WLS, IKZF3, BRAF, LOC102723407, CAMLG, H4C8, ACSF3, STAT1, FAS, PICALM, PGP, CCL20, CHP1, NEDD9, CDO1, DHX9, CYP2B6, SMC4, TRIM13, ATMIN, NAPSA, SPIB, ZBTB7A, CENPM, MBL2, CCND1, S100A9, SHH, H4C1, CASP9, RNF19A, MYDGF, PGF, H4C2, CALM2, IL2RG, MTOR, SPHK2, LXN, CXADR, ATF6, HERPUD1, ALOX15, CBFA2T3, DIABLO, DICER1, PKNOX1, LYL1, CD59, FGFR3, BSG, VEGFA, SMARCA1, TLR9, SCT, CD38, CKAP4, GGT1, GSTP1, TNFAIP3, TSN, CASZ1, PREP, THOP1, IRAK1, NT5DC3, MGMT, HMGB2, MECP2, FBXW7, SATB1, TLX1, CCR6, DDR1, MYB, DKC1, LRP1, ASCL1, MAP3K7, ZC3H12D, MCL1, FMOD, TNFSF14, DHDDS, CA9, PKD2L1, PRKN, ABCE1, MVD, SKI, CCL5, IL12B, MST1R, TNFRSF13B, UBC, TP53BP2, MAP3K20, PWWP3A, CA12, LBR, CALM1, IL7, MGST1, PER2, MIXL1, CYP3A4, AIMP2, MYC, CHGA, PRSS1, PARP4, PRL, AMD1, SMC2, TERF1, TICAM2, LTA, FLII, CCL3, UNC13D, TET2, GPX1, DNER, MRPL28, SPP1, SHBG, HSP90AA1, LAMTOR1, POLM, BUB1, CD34, STAT5B, CLEC4D, EGF, KLRC1, TNFRSF10B, FRS2, MSH3, PINX1, NTRK1, RICTOR, HOXC5, IRF4, CR1, KAT6A, PRDM1, FGFR1, MLYCD, HDAC6, OAS3, SLC2A3, ISYNA1, PTPN11, SLC16A7, PAG1, EPHB2, TCL1A, CLTA, PRLR, SUV39H2, EDNRA, TGFB1, PML, CTAG1B, G6PD, GCG, CD28, EIF4EBP1, LAT, SUMO1, SCGB3A1, PPARG, LMO2, TRIM11, LYST, BTG2, PTPN2, ALOX12, IL21R, KDM6A, ZFP36, CSNK2A1, GSK3B, ITGAM, INSM1, SSX2B, BACH2, PTPRJ, H4C5, ABCC1, GSTT1, STAT6, SLC7A4, SMC3, SERPINA5, RAE1, LAMP1, KIF11, IL2, CD40LG, RPL22, CXCR3, SERPINF1, TRAF6, HDAC2, VWF, NSUN2, UNG, IAPP, NBN, TRAF2, COIL, STS, PLK3, MBD2, XIAP, FGF6, OTUD4, E2F1, TERF2, AICDA, KIF14, GUCY2D, SMUG1, ATF2, HSPA5, NT5E, KAT5, HDAC3, RAD51B, CASR, AFP, IL1B, PYCARD, CCL1, RBL2, CUX1, IL13, PARN, MPL, CD33, FCGR3B, VHL, CDKN1B, BAK1, CEBPA, MMP9, NR3C1, SDC1, IGF2BP3, BCL2L2-PABPN1, GEM, ANXA8L1, LONP1, RTL10, ERVW-1, KIR3DL1, RGS13, NF1, F10, DCLRE1C, PNP, BCL3, ZNRD2, BTLA, HMMR, PAX5, BLNK, NR1I2, ROS1, RRBP1, PTGS2, PLOD3, GPR65, EZH2, HGF, SNRPN, LDHA, LOC102724197, MLH1, TMED7-TICAM2, HLA-DRB1, NFE2L3, FMNL1, PSMD9, SULT1E1, DCTN3, SETD2, RUNX3, EIF4G2, IFI27, HLA-A, EGR1, TTK, DLK1, CXCR5, RAD54L, IRS1, SERPINA1, CRK, INSM2, NOTCH1, CAT, RORB, TOP1, HSPA1L, IL10, GDE1, SUMO3, GOT2, MYBL1, CYP1B1, GRN, GPR34, NCR3LG1, CYP4V2, SELE, MAP2K1, WAS, HSPH1, CASP10, TCHH, WDR48, GNL3, CD9, TPM3, DYNC1H1, TNFRSF14, COL4A3, SPG7, PIM1, TERT, TAT, SALL4, PBX1, TSPYL2, RGS1, BAX, CEBPB, ETV5, DDX53, UVRAG, SF3B6, TNFRSF9, PTGER4, EWSR1, SH2D1A, GNA12, LPXN, IL9, TBL1XR1, MTR, H4C9, FOXP2, MS4A1, RELN, CALR, PMS1, AMELX, GFI1B, VOPP1, CD52, BRS3, SQSTM1, CDC25B, MTA1, ABL1, EPHA7, TNFRSF8, POU5F1, CDC25A, PARP9, BCL2L11, MDM4, SLC2A1, ARRB2, TMTC3, DDX4, SNAP91, MMP1, IL27, LAMC2, RUMY1, NHP2, DUSP22, FOXO3, TCP1, REL, UBE2I, ETV7, FCGR2A, UBE2C, KRAS, IGK, PIAS2, TNFSF9, ABRAXAS1, SERPINA9, PLSCR4, KIT, CDK9, MTAP, BMI1, IGLL5, NEDD8, CNTNAP1, KLF4, CD74, MAP3K14, STK4, IBTK, GRB2, RHOJ, IL6, POU2AF1, FOXP1, IL21, LAG3, SEC31A, MAFK, KDM2B, CDKN2C, MXI1, BATF3, PRTN3, CD6, PDE4A, IRF5, CCN2, FTH1, CIB1, PPP1R14A, H4C13, SLC26A3, RAF1, NCR3, CTCF, INPP4B, MIP, PDCD1LG2, ENO2, TLR1, CD80, AURKB, IL3RA, CD27, UCHL1, TNFRSF1B, GDNF, PTPN13, ENO3, CD48, EPHX1, POLDIP2, PIMREG, TNFRSF4, LTB, GPX4, CHEK1, GGTLC3, RASGRP1, BIRC3, MCM2, H4C14, MAP4K4, XRCC3, TFAM, CD8B, XPO1, ITGB1, SEL1L, TMED2, MDK, ZNF197, SART3, BCL2L2, VAV1, HTR1A, RTN4R, ZFX, IGL, CXCR4, H4C3, PCDH10, MSH2, SOS1, CXCL13, BMP6, GJB2, SMAD1, COX5A, DCK, SLC22A2, ASS1, GREM1, MAD1L1, TPPP, PTPN1, IKBKB, CFDP1, RAB40B, NLRP3, PHLPP1, NOL3, BCL11A, PLK2, NRG4, WEE1, SPINK2, POU2F2, CCND3, TH, TARP, DPP4, CTAG1A, TNFRSF13C, ARRB1, CTPS1, ATIC, ULBP1, BMAL1, AHR, RASSF7, NGF, LY6K, ACOX1, GNLY, DDX41, SMAD5, DNMT3B, CHEK2, FOXO1, ITGAL, CNOT2, PIK3CG, SMARCAL1, RAC2, CTNNB1, TJP1, GATA3, HBB, BMP4, BIK, BIRC2, IL22, EEF1E1, TMED7, DGKZ, ABO, CYP1A1, ADRA1A, IFNA1, ETV6, TNF, PPID, ABCB1, MEF2B, KMT2D, GRIA3, GZMB, IFNG, TFG, RC3H1, PDCD2, INPP5D, PRKDC, KIR2DS2, IL12A, NDUFA13, FSCN1, CHPT1, TNFSF13B, IKZF1, PLEKHO1, HMGA1, CKS1B, BBC3, ROR1, ST6GALNAC5, CXCL9, POU5F1B, SPINK1, MALT1, FYN, FOSB, EIF5A, LPAR2, TREX1, HIC1, CALM3, RUNX1, CCR4, ABCB5, IL5, ZAP70, MAPK8, KIR2DL4, SH3BP4, CBLL2, ACKR3, CD226, ARID3A, PDGFA, CTC1, INAFM2, SGPP1, CADM1, DNASE1, IGF2, IL1RN, ASCC2, KRT8, HRAS, MYD88, LGALS9, STING1, MEFV, GCSH, CDK7, PTPRC, ACAP2, SLC16A3, TELO2, POLE3, RPP14, PIM3, TRAF3, CNR1, S100A8, P2RX7, PTK6, IFNB1, USB1, SNAP25, SYK, PBK, AMH, CASP2, ANXA1, PTPN22, PRPF6, CREB1, TNFRSF6B, PPIA, SOX30, ADA2, RDH11, SOAT1, CHD1, SLCO6A1, MCM3AP, EIF4A1, CDKN2D, VCP, MVP, PTPN6, KDM4C, LNX2, SRC, MME, RYR1, CSF1, DNMT3A, RFC1, TGM2, FN1, CD81, ST14, NR4A3, NFATC2, NKX2-3, ID1, GLIS2, JAG1, ITGB2, MAP3K19, GSK3A, RARA, TIAM1, PCSK2, SMOC2, IL17D, IL1R1, HLA-DPB1, TLE1, PTGDR2, CSF1R, EZH1, CCL2, LEP, TXLNA, NME1, DCC, PASD1, RBM14-RBM4, MCAT, PIK3CB, HSF1, PGM3, ERG, CASP1, NINL, CDK4, FBN1, DOHH, UCN, BTK, EGR3, KIR3DL2, IL17RB, RNF34, MARCKSL1, ABCB6, SLAMF1, DIXDC1, RAD23B, DCTN6, ICAM3, PALB2, DAP, CR2, OPRK1, HDAC9, CLU, IL24, TNFSF10, BTG1, ATRX, THY1, WWOX, ISL1, LYN, B2M, RET, GSTM1, MTSS1, ENG, SHMT1, CX3CR1, TYMS, BIRC5, TTR, XBP1, MAPK3, PTPRA, CD247, REG1A, CD1D, ADM, PLK4, MSH6, TFRC, NPM1, TLE3, SLC23A2, GAS6, PIM2, SYVN1, GNA13, LUM, PIK3CD, PTP4A2, RPE65, IL7R, HVCN1, CDKN1A, PRC1, ARHGAP24, STAT2

Column: Table3.XLSX-Sheet1-Gene_symbol
Caption: Click here for additional data file
Genes (108): PTCH1, IRAK2, FGR, NOG, HOXA5, FGF10, NKX2-5, WNT1, EOMES, TGFB3, FGF4, NKX2-1, IRAK3, ZSCAN10, BMP5, ID2, SMAD9, DKK1, INSRR, TXK, GLI1, SNAI2, CHD4, WNT2, BMP7, RELA, RBL1, INSR, HELLS, YES1, HEY1, CDX1, TEC, PAX6, MYOG, RBBP7, MTA3, BLK, MAPK12, TEK, ZFPM1, SOX2, PRKCQ, CDX2, SMAD4, SETD7, GDF5, NEUROD1, MAPK11, ERN1, IRAK4, WNT3A, SMAD3, MAP2K2, ETS2, PRKCE, FLT1, SMAD7, RBPJ, HOXA10, EGR2, SOX9, SETDB1, CREM, NOTCH4, ERBB3, SP1, PRKCA, PPARA, GLI2, AKT3, FGFR4, HOXB4, NR2F2, IFIT2, SRY, SFN, RIPK1, RNASEL, MAPK7, RPS6KA2, PGR, SNAI1, DGUOK, SMARCA5, HCK, TGFB2, MAP4K1, MAP3K8, IFIT3, PAX2, TCF7, EBF1, SGK1, ZBTB7B, STK11, GLI3, ZBTB16, LPAR3, RAC3, SMAD6, KLF5, MNX1, WNT4, TCF7L2, MMP2, CSK, MATK
